Paper: PMC7484435
Source: Rummagene, which extracts columns of genes from supplementary tables. Genes are given as human symbols even where the study used another organism, and not in the table's order.

Column: v1.xml-Table_1-Motif
Genes (14): CEBPD, GFY, SOX9, ETV1, ETS1, ERG, ZNF143, FOXO3, FOXO6, FOXO1, FOXI1, FOXK1, FLI1, ELK1
